Paper: PMC12324459
Source: Rummagene, which extracts columns of genes from supplementary tables. Genes are given as human symbols even where the study used another organism, and not in the table's order.

Column: media-1.pdf-4-Unnamed_0
Genes (44): ACAA2, ACACA, ACACB, ACAD10, ACAD11, ACADL, ACADM, ACADS, ACADVL, ACBD6, ACBD7, ACOT1, ACOT11, ACOT12, ACOT13, ACOT2, ACOT7, ACOT9, CPT1A, CPT1B, CPT2, DBI, DECR1, ECHS1, ECI1, HADHA, HADHB, MCAT, MCEE, MID1IP1, MMAA, MMUT, NDUFAB1, PCCA, PCCB, PCTP, PPARD, PRKAA2, PRKAB2, PRKAG2, RXRA, SLC22A5, THEM4, THEM5
